Gene lists read by software from the paper's tables and supplementary files (Rummagene). Names were converted to human gene symbols, whatever the organism studied; row order is not kept.

Genes (8): CCR5, GAPDH, HBB, HBD, IFT22, NCOR2, PPP1R12C, SMURF1
Column: 41587_2024_2488_MOESM1_ESM.pdf-1-Unnamed_0; 41587_2024_2488_MOESM1_ESM.pdf-2-Unnamed_0

Genes (18): ABCC4, CCDC88C, CCR2, CCR5, CHCHD6, CLDN15, ERCC2, GAPDH, GNG2, HBB, HDAC5, KCNA2, LHPP, LOC105369591, MAGEE2, SGMS2, TBPL2, WNK1
Column: 41587_2024_2488_MOESM1_ESM.pdf-3-Unnamed_13; 41587_2024_2488_MOESM1_ESM.pdf-4-Unnamed_13

Paper: PMC12611759
